Source: Rummagene, which extracts columns of genes from supplementary tables. Genes are given as human symbols even where the study used another organism, and not in the table's order.

Genes (334): A1BG A2M A2ML1 AAMDC ACE ACTN2 ACYP2 ADAMTSL1 ADHFE1 ADIRF ADPRM ADSS1 AFF1 AFM AGL AGR2 AGT AHSG AK1 AKR1C1 ALB ALCAM ALDH1A2 ALDH6A1 ALDOA ALKBH3 AMACR ANKRD1 AOX1 APOA1 APOA2 APOH APOL1 APOM ATP1A2 ATP1B2 BAG3 BANK1 BIN1 BMPER C11orf98 C1QTNF7 C2 C3 CA1 CA2 CA3 CADM1 CAMK2B CAMP CAND2 CAPN3 CASD1 CASQ2 CCDC149 CD5L CDC42EP2 CERS4 CFB CFD CFI CFL2 CILP2 CKM CLEC3B CLIC5 CLN3 CNTNAP3B COCH COL12A1 COL14A1 COL8A1 COMP COX7A1 CP CPNE4 CPZ CRACR2A CRISPLD2 CRYAB CSDC2 CUTC CWC27 CXCL13 CYB5R1 CYP1B1 DCAF10 DCLK1 DCN DEFA5 DNAJA4 DNAJB4 DNASE2 DNTTIP2 DYSF EIF1AY ELANE ENO3 ENPP1 ENTPD5 ESRP1 F2 FANCI FBXO2 FHL1 FHOD1 FXYD1 GBE1 GC GFAP GLOD5 GNG11 GNG7 GOT1 GPNMB GSTM2 GSTM4 GSTM5 GSTT1 GYG1 GYS1 H1-10 H1-5 HBA2 HBB HHATL HP HPX HRC HRG HSD11B1 HSPA12B HSPB2 HSPB3 HSPB6 HSPB7 IGFBP2 IGFBP6 IGFBP7 IGLL5 ISCA1 ITGA11 ITGA5 ITGAX ITIH2 ITIH4 JAG1 JPH1 KCNN2 KCTD3 KLHL40 KLHL41 KLKB1 KNG1 KRT13 LDB3 LENG9 LIMS3 LLGL2 LMBRD1 LRRC17 LRRC20 LSAMP LYPD3 MAL2 MAPK12 MB MDH1 MED12 MMP9 MMRN1 MPZ MRPL20 MRPL33 MRPL34 MTERF3 MTFR1 MX2 MYBPC1 MYH1 MYH2 MYH7 MYL1 MYL11 MYL3 MYL6B MYO10 MYOM1 MYOM2 MYOZ1 MYOZ3 NAALAD2 NABP1 NBL1 NDRG2 NES NOL3 NOP56 NPM1 NR2F1 NUDT19 OBSCN OLFML1 OLFML3 ORAI1 ORM2 P2RX1 PADI2 PAFAH1B2 PAGE4 PALM2AKAP2 PALMD PCDH10 PCK2 PCMT1 PDLIM3 PDSS2 PEX1 PFKM PGAM2 PGLYRP2 PGM1 PIBF1 PITPNC1 PJA2 PLAC9 PLAT PLCD4 PLG PODNL1 POLD2 POMGNT1 PON1 POSTN POTEM PPBP PRDX2 PRKAA2 PRKACA PRKAR2B PROB1 PROC PRR14 PRRC2B PRTN3 PTMA PTN PTPRO RASL12 RBM24 RBP1 RBP7 RFXANK RHCE RRAD RRS1 RTN2 RTN4RL1 RYR1 S100A1 S100A4 SAA4 SACS SAFB SELP SEMG1 SERPINA1 SERPINA4 SERPINA6 SERPINB2 SERPINB3 SERPINC1 SERPIND1 SERPINF2 SFRP4 SFT2D2 SGCG SH2D4A SH3BGR SIGIRR SLC15A2 SLC15A4 SLC17A5 SLC1A5 SLC22A23 SLC23A2 SLC25A37 SLC2A4 SLC35A3 SLC35F2 SMYD1 SNX19 SPPL2B SPTB SRD5A2 STRBP SYNC SYNGR3 SYNPO2L SYPL2 SYTL2 TACSTD2 TF THEM6 TMEM132A TMEM38A TNNC2 TNNI2 TNNT1 TNNT3 TPBG TPM3 TPPP3 TPRN TRIQK TSC1 TSPAN8 TST TTN TUBA4A UCHL1 UGP2 URI1 UTP14A UTP25 UXT VIT VRK3 WDR74 XIRP1 ZFYVE19 ZHX3 ZNF451 ZNHIT6
Column: 12014_2024_9490_MOESM3_ESM.xlsx-All_csDEPs-Gene_name

Genes (239): ADRM1 AMFR ANAPC1 ANAPC2 ANAPC4 ANAPC5 ANAPC7 ANKIB1 ARIH1 ARIH2 ATG12 ATG3 ATG7 BMI1 BRAP CBL CBLL1 CBX4 CDC16 CDC23 CDC27 CDC34 CNOT4 CRBN CUL1 CUL2 CUL3 CUL4A CUL4B CUL5 CUL7 DCAF1 DCAF10 DCAF11 DCAF13 DCAF16 DCAF5 DCAF6 DCAF7 DCAF8 DCUN1D1 DCUN1D5 DDB1 DDB2 DTX3 DTX3L ELOB ELOC FAU FBXL4 FBXO17 FBXO2 FBXO22 FBXO28 FBXO3 FBXO30 FBXO6 FBXW11 FBXW2 FBXW8 GAN HACE1 HECTD1 HECTD3 HECTD4 HECW1 HERC2 HERC3 HERC4 HERC6 HERPUD1 HLTF HUWE1 IRF2BP1 IRF2BPL ISG15 ITCH KCMF1 KCTD21 KCTD5 KDM2B KEAP1 KLHL11 KLHL22 KLHL42 LRRC41 LRSAM1 LTN1 MAEA MALT1 MARCHF5 MARCHF6 MED8 MIB1 MID1 MKRN1 MKRN2 MYCBP2 NEDD4 NEDD4L NOSIP NSMCE1 NSMCE2 PDZRN3 PEX10 PIAS2 PJA2 PLAA PPIL2 PPP1R11 PRPF19 RABGEF1 RANBP2 RBBP6 RBCK1 RBX1 RCHY1 RFFL RING1 RMND5A RNF113A RNF114 RNF121 RNF123 RNF126 RNF13 RNF130 RNF139 RNF14 RNF146 RNF149 RNF157 RNF167 RNF169 RNF170 RNF181 RNF185 RNF2 RNF20 RNF213 RNF25 RNF31 RNF34 RNF40 RNF7 RNFT1 RPS27A SENP1 SENP3 SKP1 SMURF1 SMURF2 STUB1 SUMO3 SYVN1 TMUB1 TRAF6 TRAF7 TRIM11 TRIM21 TRIM22 TRIM24 TRIM25 TRIM26 TRIM27 TRIM28 TRIM3 TRIM32 TRIM33 TRIM36 TRIM38 TRIM4 TRIM41 TRIM47 TRIM5 TRIM56 TRIM65 TRIM68 TRIP12 UBA1 UBA5 UBA52 UBA6 UBA7 UBAC1 UBAC2 UBAP2L UBE2A UBE2D1 UBE2D3 UBE2E3 UBE2G1 UBE2G2 UBE2H UBE2J1 UBE2K UBE2L3 UBE2L6 UBE2M UBE2N UBE2O UBE2Q2 UBE2R2 UBE2V1 UBE2Z UBE3A UBE3B UBE3C UBE4A UBE4B UBFD1 UBL3 UBL4A UBL5 UBL7 UBLCP1 UBR1 UBR2 UBR3 UBR4 UBR5 UBR7 UBTD2 UEVLD UFC1 UFD1 UFL1 UFM1 UFSP2 UHRF2 URM1 WDR26 WDTC1 WWP1 XIAP ZC3HC1 ZFP91 ZNF451 ZNF598
Column: 12014_2024_9490_MOESM5_ESM.xlsx-E3_ligome_in_PCa-Gene

Genes (47): ALG13 ATXN3 BRCC3 CYLD MINDY1 MINDY2 MINDY3 OTUB1 OTUD4 OTUD6B OTUD7B OTULIN OTULINL UCHL1 UCHL3 UCHL5 USP10 USP11 USP12 USP13 USP14 USP15 USP16 USP19 USP22 USP24 USP25 USP28 USP3 USP30 USP32 USP34 USP36 USP39 USP4 USP40 USP43 USP47 USP48 USP5 USP7 USP8 USP9X USP9Y VCPIP1 WDR48 ZNRF2
Column: 12014_2024_9490_MOESM5_ESM.xlsx-DUBome_in_PCa-Gene

Genes (140): ABHD2 ACP3 ACSL3 ADD3 AHDC1 AR ATAD2 AZGP1 BRWD1 C1orf116 C5orf24 CADPS CASP6 CBR3 CDCA5 CEMIP2 CEP164 COLEC12 COX16 COX6A1 DGKH DMXL2 EHF ELOVL1 EPN2 ERG28 EVI5L EXPH5 FAM3A FBP1 FBXO28 FBXO38 FUT8 GATA2 GNB4 GPC4 GPR158 GRB10 GRHL2 H2AX HERC3 HERPUD1 IFIT5 IFITM3 IGF1R IL1RN ISG20 ISYNA1 KCNN2 KDM4B KIF13B KIF16B KIF22 KLC4 KLK2 KLK3 LAMA3 LAMC1 LASP1 LGALS1 MALT1 MAP9 MBOAT2 MICAL1 MKI67 MLPH MRPL52 MRPS18C MT-CO3 MTFR1 MUTYH MYL1 NAPB NCOA7 NFX1 NKX3-1 NNT NOMO2 NXT2 OARD1 OTUD5 OTULINL PALLD PHC3 PHF8 PIK3R2 PODXL2 POGLUT1 POLR1H PPCDC PPP1R14C PRELID1 PTGR1 PTPRF PTPRJ PUS7L RALGAPA2 RFX3 RHOB RNF121 RPL26L1 SACS SCAF8 SEC14L2 SERINC3 SHROOM3 SIPA1L2 SLBP SLC25A17 SLC30A7 SLFN5 SMTN SPCS1 ST14 STXBP5L SUMF1 SVIL SYNE4 TADA3 TBC1D4 TDG TEX2 TFEB TMEM132A TMEM175 TMEM222 TMPRSS2 TOMM5 TRIM11 TUBB6 TXNDC16 UBE2C UGT1A3 UGT2B11 VPS37C WASHC3 WDR76 XPA ZBTB10 ZER1
Column: 12014_2024_9490_MOESM6_ESM.xlsx-All_lnDEPs-Gene_name

Genes (33): AGFG2 ATL1 B2M BLTP2 BLTP3A BOLA1 BRF1 CD109 COX7C CSGALNACT2 EHHADH EPPK1 GPR107 H2AX ISCA2 MMP14 NDUFA12 NLRX1 NME6 OTUD5 PDF PRELID1 PUS3 RAD51 RIPOR1 RPS28 SDCBP SERINC3 SGO2 SMARCA2 SMG7 TMEM9B WNT7A
Column: 12014_2024_9490_MOESM6_ESM.xlsx-All_pDEPs-Gene_name

Genes (293): ADRM1 ALG13 AMFR ANAPC1 ANAPC10 ANAPC2 ANAPC4 ANAPC5 ANAPC7 ARIH1 ARIH2 ASB3 ASB6 ASB9 ATG3 ATG7 ATXN3 BAP1 BMI1 BRAP BRCA1 BRCC3 CBL CBLL1 CBX4 CDC16 CDC20 CDC23 CDC27 CDC34 CDCA3 CDH1 CDKN2A CIAO1 CNOT4 CORO7 CREBBP CUL2 CUL3 CUL4A CUL4B CUL5 CUX1 DCAF1 DCAF10 DCAF11 DCAF13 DCAF16 DCAF4 DCAF5 DCAF6 DCAF7 DCAF8 DCUN1D1 DCUN1D5 DDB1 DDB2 DTX2 DTX3L ELOB ELOC FBXL17 FBXO11 FBXO2 FBXO22 FBXO28 FBXO3 FBXO30 FBXO4 FBXO9 FBXW11 FEM1B GAN HECTD1 HECTD3 HECTD4 HERC1 HERC2 HERC3 HERC4 HERPUD1 HLTF HUWE1 IRF2BP1 IRF2BPL ISG15 ITCH KCMF1 KCTD5 KEAP1 KLHL11 KLHL22 KLHL42 LRRC41 LRSAM1 LTN1 MAEA MALT1 MARCHF5 MARCHF6 MED8 MGRN1 MINDY3 MKRN2 MUL1 MYCBP2 NEDD4 NEDD4L NOSIP NSMCE1 NSMCE2 OTUB1 OTUD4 OTUD5 OTUD6B OTUD7B OTULIN OTULINL PAF1 PEX10 PEX2 PHIP PIAS2 PIAS3 PJA2 PML POLR2M PPIL2 PPP1R11 PRMT9 PRPF19 PSME3 RAD18 RANBP2 RBBP4 RBBP5 RBBP6 RBX1 RC3H1 RC3H2 RCBTB1 RCHY1 RING1 RLIM RMND5A RNF10 RNF113A RNF114 RNF121 RNF126 RNF14 RNF169 RNF187 RNF2 RNF20 RNF213 RNF25 RNF31 RNF34 RNF40 RNF7 RPS27A SKIC8 SKP1 SMU1 STUB1 SUMO1 SYVN1 TBL1X TBL1XR1 TMEM129 TMUB1 TRIM11 TRIM23 TRIM24 TRIM25 TRIM26 TRIM27 TRIM28 TRIM3 TRIM32 TRIM33 TRIM36 TRIM4 TRIM41 TRIM47 TRIM5 TRIM56 TRIM59 TRIM65 TRIP12 UBA1 UBA5 UBA52 UBA6 UBAC1 UBAC2 UBAP1 UBAP2 UBAP2L UBE2A UBE2C UBE2D2 UBE2E3 UBE2G1 UBE2G2 UBE2H UBE2J1 UBE2J2 UBE2K UBE2L3 UBE2M UBE2N UBE2O UBE2Q1 UBE2R2 UBE2S UBE2T UBE2V1 UBE2V2 UBE2Z UBE3A UBE3B UBE3C UBE4A UBE4B UBFD1 UBL4A UBL5 UBL7 UBLCP1 UBR1 UBR2 UBR3 UBR4 UBR5 UBR7 UBTD2 UCHL3 UCHL5 UEVLD UFC1 UFD1 UFL1 UFM1 UHRF1 UHRF2 URM1 USP10 USP13 USP14 USP15 USP16 USP19 USP20 USP22 USP24 USP25 USP28 USP3 USP30 USP33 USP34 USP36 USP39 USP4 USP40 USP43 USP46 USP47 USP48 USP5 USP54 USP7 USP8 USP9X USP9Y VCPIP1 VHL WDR26 WDR48 WDR59 WDR76 WDR82 WDTC1 WWP1 WWP2 XIAP YOD1 ZC3HC1 ZFP91 ZNF451 ZNF598
Column: 12014_2024_9490_MOESM8_ESM.xlsx-E3andDUBs_LNCaP-Gene

Genes (303): ADRM1 AHR ALG13 AMFR ANAPC1 ANAPC10 ANAPC2 ANAPC4 ANAPC5 ANAPC7 ARIH1 ARIH2 ASB3 ASB6 ASB9 ATG3 ATG7 ATXN3 BAP1 BMI1 BRAP BRCC3 CBL CBLL1 CBX4 CDC16 CDC20 CDC23 CDC27 CDCA3 CDKN2A CIAO1 CNOT4 CORO7 CRBN CREBBP CUL2 CUL3 CUL4A CUL4B CUL5 CUL7 CUX1 DCAF1 DCAF10 DCAF11 DCAF13 DCAF16 DCAF4 DCAF5 DCAF6 DCAF7 DCAF8 DCUN1D1 DCUN1D5 DDB1 DDB2 DESI2 DTL DTX3L ELOB ELOC FBXL12 FBXO11 FBXO22 FBXO28 FBXO3 FBXO30 FBXO4 FBXO9 FBXW11 FEM1B GAN HECTD1 HECTD3 HECTD4 HERC1 HERC2 HERC4 HERPUD1 HLTF HUWE1 IRF2BP1 IRF2BPL ISG15 ITCH JADE2 KBTBD2 KCMF1 KCTD5 KEAP1 KLHL11 KLHL20 KLHL22 KLHL42 KLHL7 LRR1 LRRC41 LRSAM1 LTN1 MAEA MALT1 MARCHF5 MARCHF6 MED8 MGRN1 MID1 MINDY3 MKRN2 MUL1 MYCBP2 NEDD4 NEDD4L NOSIP NSMCE1 NSMCE2 OBI1 OTUB1 OTUD4 OTUD5 OTUD6B OTUD7B OTULIN OTULINL PAF1 PHIP PIAS1 PIAS2 PJA2 PML PPARG PPIL2 PPP1R11 PRPF19 PSME3 RAD18 RANBP2 RBBP6 RBCK1 RBX1 RC3H1 RC3H2 RFFL RING1 RLIM RMND5A RNF113A RNF114 RNF121 RNF123 RNF126 RNF14 RNF149 RNF169 RNF170 RNF181 RNF187 RNF2 RNF20 RNF213 RNF25 RNF31 RNF34 RNF40 RNF7 RPS27A SKIC8 SKP1 SKP2 SMURF2 SPOP STAMBPL1 STUB1 SUMO1 SYVN1 TBL1X TBL1XR1 TMEM129 TRIM11 TRIM23 TRIM24 TRIM25 TRIM26 TRIM27 TRIM28 TRIM3 TRIM32 TRIM33 TRIM38 TRIM4 TRIM47 TRIM5 TRIM56 TRIM58 TRIM59 TRIM65 TRIP12 TRPC4AP UBA1 UBA5 UBA52 UBA6 UBAC1 UBAC2 UBAP1 UBAP2 UBAP2L UBASH3B UBE2A UBE2C UBE2E3 UBE2G1 UBE2G2 UBE2H UBE2J1 UBE2J2 UBE2K UBE2L3 UBE2L6 UBE2M UBE2N UBE2O UBE2Q1 UBE2R2 UBE2S UBE2T UBE2V1 UBE2V2 UBE2Z UBE3A UBE3B UBE3C UBE4A UBE4B UBFD1 UBL4A UBL5 UBL7 UBLCP1 UBOX5 UBR1 UBR2 UBR3 UBR4 UBR5 UBR7 UBTD1 UBTD2 UCHL3 UCHL5 UEVLD UFC1 UFD1 UFL1 UFM1 UHRF1 UHRF2 URM1 USP10 USP11 USP13 USP14 USP15 USP16 USP19 USP22 USP24 USP25 USP28 USP3 USP30 USP32 USP33 USP34 USP36 USP38 USP39 USP4 USP40 USP46 USP47 USP48 USP5 USP54 USP7 USP8 USP9X USP9Y VCPIP1 VHL WDR26 WDR48 WDR59 WDR76 WDR82 WDTC1 WWP1 XIAP YOD1 ZC3HC1 ZFP91 ZNF451 ZNF598
Column: 12014_2024_9490_MOESM8_ESM.xlsx-E3andDUBs_PC3-Gene

Genes (126): ABCC5 ABTB2 ACAA2 ADAMTSL4 ASNS ATP11A B3GALNT1 BCL2L2 BSCL2 CACNA1F CAMLG CDH3 CHTOP CLDND1 CLN6 CNDP1 COPRS COPS7B COX15 CPS1 CRTC1 CTNNA2 CTSA CWF19L2 DCAF16 DCHS1 DECR2 DERPC DHX37 DTD2 EGF EIF5A2 ELAVL2 ENGASE EPB41 EPHA7 FAM107B FAM171A2 FBP2 GABARAPL2 GALK2 GLDC GNG5 GRID1 GSK3A GYPC H1-1 HCK HERC3 HLA-A HLA-B HMGB3 HMGXB4 HOMER2 IFRD2 ITPKC KCNJ5 KCNN2 KDM5B KPNA5 LAIR1 LSM3 MAPK13 MAZ MCM5 MCTP2 MED22 MEGF6 MFSD1 MOCS2 MRPL52 MSRB2 MYO1G NCOA2 NFYA NIPSNAP3A NOAZFP NOMO2 NSMCE2 NTAN1 ORC3 PDGFA PIGK PIGU PLXND1 PMS1 POLR2K PPAN PRG4 PTBP3 PTGR3 RALBP1 RANGRF RBM6 RCSD1 RET RGS12 RPRD1B RRP7A RSRC2 SARNP SF3B4 SFT2D2 SGCA SH3BGRL3 SH3BP2 SLC22A3 SLC6A6 SMG9 SMIM22 SMIM7 SMPDL3B SORCS2 SYN1 TBC1D12 TCF20 TESC THAP4 TMEM256 UBE2G1 UNC13D YJU2 ZFYVE9 ZNF326 ZNF385A ZYG11A
Column: 12014_2024_9490_MOESM9_ESM.xlsx-Sheet1-Gene_name

Paper: PMC11202386
